Paper: PMC11109163 (part 2 of 3)
Source: Rummagene, which extracts columns of genes from supplementary tables. Genes are given as human symbols even where the study used another organism, and not in the table's order.

Column: 41467_2024_48436_MOESM4_ESM.xlsx-Supplementary_Data_2-Unnamed_1
Genes (2230): FOXM1, SMPD2, PDGFB, COL6A2, DDB2, RASA2, TH, CTSE, CD80, WDR74, TAF1, SCRIB, EIF2B1, MICAL2, TNFSF11, CCL4, CENPC, PRMT7, HECTD2, POLR1B, RPS6KA2, CCDC43, SPP1, PAK2, MYC, NAA30, MOCS1, HYAL1, NTHL1, PAPSS1, IL7, IFNA8, MAPK8, FANCA, ALOX15B, OR56A5, SPRED2, RAD52, SOHLH1, CXCR5, STARD3, IL36G, GSTA1, CPS1, TMEM209, MDC1, CD40LG, IL3RA, SDHD, ZNF561, ECPAS, TAF3, BCL2L1, RPL11, EDNRB, IKBKB, FASN, MAJIN, WDR4, PPP3CB, TAB1, PLAUR, ADCY4, HLTF, H2AZ1, PEA15, RFXANK, BTLA, RRAS2, THPO, GNRH1, GABPA, PDE1A, LIMD1, B2M, PPARG, CSH1, ALOX15, TSTD2, NUDT2, DAO, NLK, RASGRP3, ERAP1, RNF39, MAP2K5, RAD9A, PSMD13, APOA5, DUSP10, PICALM, RPL7A, RAD51, KDM6B, EED, KDSR, MYO1B, CHCHD7, PIK3C2G, IL32, AP3B1, KHNYN, UXS1, CCL27, MAP4K3, AHCY, DDIT3, LIMA1, LAG3, RANBP2, MED23, CDK19, CNTFR, TNFRSF10D, CXCL2, IL17D, RAD1, ELK1, DUSP4, PAH, RPL5, IRF2, NQO1, NOTCH4, ACP3, CD44, POLA1, IFNE, RRM1, CD6, LINGO3, CACNA1B, NCAPG, DGKZ, MAPK10, CSF1R, AZGP1, CD1B, CLCF1, URI1, GRB2, PRKD1, SPRTN, PPM1A, SCAMP2, CD276, RAF1, IL23A, HLA-DPB1, MIPOL1, MLH3, FLT3, VHL, NAV2, PDE3B, TNFRSF11A, ARFGEF2, HSP90AA1, GNB4, CKS2, CUL5, HGF, PNMT, ACAD9, LIF, MICB, TPST2, VPS37D, MPL, GNA14, NELFE, CD34, CAPZA3, TOPBP1, HEY2, F2, LRRC15, KLRD1, TNFSF13, IL3, TOPAZ1, PPP3CC, CSF2RB, PLA2G2C, C1GALT1C1, SALL4, MSH5, PIK3C3, RPA3, DLL1, RFXAP, POLD1, TRAK1, CEACAM1, PSMD11, CACNA2D1, NFKB2, PHF1, TCHHL1, FGF19, CCL21, FGF23, CDH11, KANSL1, WRN, GALNT13, EME1, CERS2, KAT6A, SHPRH, PARN, STK40, TBP, TOMM6, APH1A, FLNC, PAM16, ADCY6, CDK5, CCL18, MYF6, FGF16, TRPM2, CDC25B, PSMD5, NFYC, TET2, TBK1, SDHC, S100G, RPS6KA6, RAET1E, VDAC1, IFNAR2, CD1C, HSPB1, PTPRR, VPS8, SEL1L3, PROM2, TRAF2, HMOX1, CCND2, NOTCH1, NRP1, FGF7, DUSP8, MUTYH, AMZ2, PLXDC1, TMEM14C, MIF, GPI, HDAC9, CDKN1A, TRDMT1, FGFR3, XRCC6, PLA2G12B, PMAIP1, RPS6KA5, PRMT1, CAD, SLAMF1, AMER3, SMAD2, H2BC7, ERAP2, DMAC1, KANSL2, DGKB, FAAP20, RDH5, SNRPE, IL13, POLR2A, HSP90AB1, MSH6, GRP, USP11, MGAT5, SOCS4, KIF20B, FGF22, CSF3, JAK1, ULBP1, FBXL5, COMT, PRKAG1, PAK4, PDK4, ITPA, IFNLR1, CSNK1E, SPAG1, CSF2, LVRN, ZNF619, RECQL, FANCL, MRAS, HLA-DQA1, MAP3K13, SMN1, PMS2, PRMT6, FANCI, GZMB, KDM1A, POLM, PRG2, TLR5, FREM1, CANX, DGKG, PGLYRP2, NUDT5, SST, SULT1E1, FCER1G, RPS29, TM4SF1, SULT1A1, CCR10, TGFB1, MTAP, ALOX12B, ACTR2, MAPK8IP2, RPA4, RHOF, PLAU, NEIL1, PDE4B, IL18, ATIC, HUS1, ZNF433, TNFRSF10A, ITPKA, TNFRSF17, CD8A, IRAG2, CD274, BAP1, UPF3B, KIR2DL4, KLHDC8B, JUND, RPL21, PRL, NRAS, SLCO2A1, KIR2DS4, EIF3H, ZFP36L1, ZNF534, CLTC, SMIM29, MAU2, APOC2, PRKCB, PPARA, ULBP2, DTL, IFNA14, MAPK8IP1, GPX8, CBLB, MAL, XRCC1, CD28, SOAT2, TK1, PTCH1, RPL18, PSMD8, CCKAR, PEG10, INHBA, HOXC11, GLUD1, KANSL1L, LIG4, IL2RG, QARS1, PRMT5, AP2M1, AXIN2, ATXN7L2, MAP7D3, IL11, TBL1XR1, HSPA8, RDM1, ACAN, ELP5, SYTL2, U2SURP, TRAF1, PHKG2, CREBBP, IL6ST, CXCL13, HLA-DMA, AMY2B, KLRC2, ELK4, CA12, PDK1, PRKCSH, TNFSF12, CXCL17, GPC5, RAET1G, CCL20, KLRC1, HSPA4, CXCL10, VAPA, TTF1, LBR, PIAS1, POLR2I, SPRY2, NTF4, TDP2, DKK1, RPL38, ADCY7, MSH2, AMPD1, PIK3CG, IL25, PRMT8, CACNA2D2, PRMT3, RPA2, RPL10, FGF17, IYD, NID2, FCGR3A, CPSF7, GZMA, RPS19, ACTL6B, FCRL3, POLR2L, GNAI1, PPP2R2A, PRSS23, LGMN, MEX3B, CCR1, NABP2, PMS1, HDAC4, STK38, LEPR, CXCL11, KIR3DL3, CD74, ACADM, BCKDHA, CCL23, HLA-B, TNFRSF18, TRAF3, UBR1, FGF5, ADGRG4, EZH2, PLD1, CMTM1, FLT3LG, PCBP2, ENPP1, GUK1, CNOT9, CDH5, SPHK1, SELENOP, NPR1, NFKBIB, PIK3R3, SRP54, RIPOR2, RBIS, GUSB, LIME1, CNOT7, SLC25A15, CD70, CCR4, IFNA2, CTSS, CCR5, POLR2G, CHST7, TSR1, ERCC4, PTPN5, PRKX, INPP4B, RUVBL2, HLA-DOB, CCR3, SOCS7, FLNB, ALOX5, MIA, PPBP, REV3L, RAC2, NHLRC3, OSM, CEBPG, DNAJC30, IFNB1, ELAVL1, ELP2, MECOM, IL36RN, IL23R, SLC5A9, TPO, ATRIP, SLC2A1, CCN2, SI, KIR3DL1, POM121, BTN3A1, TNPO1, FOXO3, PPP2CB, RAD51D, KRTAP24-1, FGF10, TP53BP1, LMBRD2, HNRNPAB, NFATC4, MEF2C, NOP53, PLA2G3, APOBEC2, HSPA1B, SGCB, DXO, NUP153, MRE11, MTHFR, CDK7, LEF1, GUCY2D, TTPAL, RPS15, SRPRA, MADCAM1, SLC25A2, STK3, POLR2H, DHH, MUC4, FARSA, CHP1, ANXA6, NF1, SLC2A3, SPRED1, HLA-DQB1, COPB2, ABCG2, COL5A2, PIAS2, WNT10A, FCGRT, SCMH1, MAP4K2, SMARCD2, BLCAP, JAG1, RAB31, AURKA, RPL6, ZNF154, PPP5C, YY1, TAGLN, CD200, SLC16A3, RPL23A, SRP9, H2AC13, FGF9, ARSB, APTX, PDCD1LG2, APOO, IFNA1, IL2RA, PTGS2, HAS2, ARF1, ADRM1, IL34, IL15RA, ODC1, RPS13, GNGT1, BRAF, LRTM2, FAAP24, MET, XPA, USP10, H1-1, DYRK1A, COL17A1, FEN1, BARHL2, CXCR3, OPCML, DCLRE1A, EPOR, GALE, TFRC, MAPK13, CYFIP2, OGDH, ST6GALNAC3, VCAN, FANCF, CSNK1G2, PPARD, IL13RA1, DUSP14, SEC61A1, SV2B, POLK, CENPQ, ORM1, GTF2H3, CA2, MAPKAPK2, PLA2G4E, SKP2, LUM, CAPN8, ZKSCAN2, UBE2D3, LTA, DDX59, TLR10, ATR, CCL1, RAPGEF3, CENPF, VPS26C, THY1, LAMP2, S100A6, TUBA1A, MYH9, UBE2A, CCT8, DUT, UTRN, STAM2, RNF20, POLH, INPPL1, PDX1, BMP1, TDG, TRPM3, PTPN7, NCOA2, CD1E, OMD, CPSF4, CD27, ATP5PF, PCNA, HLA-DRA, TNFSF10, LTBR, MVK, PER1, IL38, KDM5A, CSNK2B, XRCC3, SLC23A3, BIRC2, CTBP1, CCR9, APOE, IFNA13, POLN, HSPA2, CXCL3, DHRS4L2, SAFB, GDF15, AGT, OTOA, NUP210, CACNB3, SEC24D, CAV2, IDH1, ACTR3, DKK4, UVSSA, PIM2, EEF1B2, CRLF2, RNASEL, BATF, IL6, XRCC4, NUP88, IFNG, TNFRSF10B, SULF1, TAOK3, CTNNB1, TGIF2LX, CXCL8, LCE1A, PARP1, MLYCD, RPE65, RNPS1, HPD, STX17, OSTC, LTA4H, FASLG, FSD1, RPL35A, DGKD, NLGN3, PRPS1, EIF3E, HLA-DQA2, TREX1, HDAC8, EIF5A, GSTP1, FANCG, QKI, NAA80, EXT2, TNFRSF1B, TRAF6, NBN, PRKACG, SLC5A6, SMARCA2, DCP2, PRKAR2A, IFNA6, CACNB1, ACY1, EIF2S1, THEM4, F10, ABCA7, ANP32A, NCOR2, RIT1, FARSB, FGF3, OR13C5, PSEN2, MUC16, HSPA5, EIF4A2, DNMT1, TNFSF8, PLA2G5, STAT5B, MAGEC3, CHEK2, POLD3, PPP4C, SMG1, KIF11, SUPT6H, IRF1, GMIP, UNC79, NFATC3, CHST1, EGFR, MITF, AGXT, NAGS, ATG4A, FCHO2, TP53, SPATA2, CACNA1S, OGG1, NDST4, COL10A1, PARP3, CHAF1A, PAX6, RASGRP2, ATP6V0E1, CDKN2A, RAD54L, IFNA21, SUZ12, WNT6, RRM2B, KIR2DL1, KCNC2, SMARCA5, HSDL2, XPO1, TGFB2, INS, PSMC4, BDNF, TIPRL, NR4A1, YAP1, JAG2, ANKLE2, AHSP, POSTN, MYD88, AKT1, CTSL, IL1R1, POLI, ATP6V1G3, SOS2, TOX, POLE2, PNLIPRP2, HLA-DPA1, CNTD1, CTSB, HLA-C, DIS3, SLC44A1, GPAA1, ADAM17, ADCY8, ASPA, TCEAL7, CXCL16, KCNA3, LUZP4, LIG1, PPP2R1A, PCIF1, POLL, MAPKAPK3, PIN1, RSL1D1, CD58, NIT2, POLR1A, GPC3, IDO1, RNASE1, PIK3R4, ENTPD5, PLA2G4B, NR2F6, ALG14, NT5C3A, IL21, SKA3, PAIP1, FOXP3, NCOA3, EPO, ERCC3, FADD, PTPN11, DUSP5, RAD54B, SOCS1, PTGES, UBQLN1, PLA2G4A, RFPL4B, DAXX, CSF2RA, CACNA1D, PLCB1, AKAP5, ALB, PPA1, KCNJ8, ASS1, TYRP1, PSMD7, IFNW1, NOD1, CANT1, FANCE, YWHAZ, PSMC1, C1QA, IFI30, NUDT1, SMARCE1, CACNG5, ADCY9, FBXO4, CRTC1, IL15, ADAMTS17, IL18R1, DNMT3A, ANGPTL2, CXCR1, PLA2G2E, CD8B, ICOS, PRKAG2, HADHB, ENO1, MAP3K20, MOS, C6orf52, ZNF124, RPAP2, TAF8, CDCA5, SLC44A3, ABCC9, MAP3K5, CAPN11, RAC1, CD4, DGKI, TMED5, NCOR1, TYK2, TNFSF15, CMTM6, ASH2L, MAT2A, PRKACA, PTEN, RAP1B, B3GALT4, PSMA6, KHDRBS1, GALNT2, RARG, NHLRC4, BGN, PIAS4, PIGQ, BRD4, CCNH, RELB, MLANA, CXCL9, FGF12, GNL2, CCL2, EPCAM, TUSC3, SEC23A, RBBP8, RPL22L1, MED1, NCBP2, CARM1, CDK20, MAP2K3, TREML1, TNFSF4, CTLA4, CLK2, MAPKAP1, CCP110, PIAS3, PRMT2, TES, FRAT1, BUD23, ACTB, LDLR, CIITA, RPLP1, NEIL2, USP31, ZNF519, WDR33, PSMD14, FANCD2, CNTF, DPM3, RALGDS, TPH1, POLR1D, KRTAP23-1, SMARCA4, LILRA1, DUSP7, HSPA6, MAP2K4, STYXL1, RAD21, PRKCD, AURKB, FAN1, ERBIN, UNG, TNFRSF1A, LECT2, MAD2L2, CASP7, GLUD2, SLC9A1, IL10, RAC3, MTOR, RPL34, PABPC1, GALNTL6, MST1, EIF3D, EME2, LGALS9, PPP3R2, DMC1, CACNA2D4, ACO1, PIK3C2B, CCL3L3, CCNC, STAT6, RPS27, H2AX, AKR1B10, TAOK1, PROS1, EPS15L1, PSME3, PSENEN, IDH2, MAP3K1, OS9, PIKFYVE, LMAN1, FURIN, NAPG, PEX13, AVPR2, PRKAB1, NEIL3, TAB2, CCL16, AMPD3, FLNA, MAP3K3, GUCY1A2, CAMK4, FIP1L1, LRP2, CCL3, CACNA1C, MED24, JMJD7-PLA2G4B, C6orf136, MED17, SIRT1, PRKAR2B, TRIT1, SMARCD3, ENTPD1, GSPT2, HDAC11, FOS, SPO11, MT1B, CCL5, MAML1, ABCB11, APLNR, COL5A3, KIT, PLA2G2A, GPC6, LIFR, POLE, EIF2B2, CFDP1, DUSP9, FBXO6, LAIR1, PLA2G1B, APOA1, MED19, USH1G, CNMD, NKG7, SOX10, S100A4, CP, NLRC5, NME1, DCLRE1B, GADD45B, OBSCN, SPC24, LIG3, DARS1, BRDT, HSPA1A, CHP2, DPAGT1, FGF8, DVL2, FGF4, ARRB1, ELMO1, CSF3R, SPHK2, EIF2S2, SLC25A51, POLG, RPS24, CLOCK, DPP4, KLRB1, INPP4A, NOS3, HIF1A, TMEM134, GAPDH, VBP1, PPM1B, TNFRSF25, UGT1A9, NFATC2, TAF7, RORA, POLR2B, SETD9, IL12RB2, SPRY4, OSMR, IRF9, PSMD2, FOLR2, PRKCA, GK, ENDOV, DUSP16, ULBP3, SHH, CHEK1, CD86, IL4R, AKT3, H2BC17, NUP133, TCF24, FLCN, RXRA, PIGU, PLCB4, TNFSF9, RPS6KA4, MLH1, NKD1, ADCY2, GADD45G, EIF2AK2, MDH1, HEXB, PSMD4, ADGRL3, MPLKIP, PSME1, CCR6, SLA, RPL22, NUAK1, DGKH, KLF2, SOCS5, OR10J1, ARHGDIA, ACAD8, NFIC, PROCR, ANKRD17, CCL11, CACNA1H, ADGRL2, KPNA1, GPX5, PLCE1, SMUG1, DMGDH, FGFR2, MS4A1, MED29, CBLC, CLEC14A, MUC17, RPLP0, ROM1, CACNA2D3, MMP9, FN1, KIF13A, ODAD3, MSRB1, MCTP1, PNPLA3, ADCY3, PIK3R2, CARD16, MZB1, STAT2, HAVCR1, DENND4B, GSK3B, CACNB4, PRODH, SLC16A1, GPHN, TPR, OR51Q1, IL11RA, RAET1L, SOX4, HLA-E, EGF, GRM1, IL17B, BMAL1, THBS1, BIRC5, IL17RA, UCKL1, RNF146, PPP1R8, SEC11C, PLA2G10, CCL7, IL7R, SYVN1, EIF5A2, JAM2, RPA1, TXNL4A, RALB, PLCG2, CASP8, SAMD15, EIF4EBP1, HCLS1, FBXW7, KDM5D, SMARCD1, RBBP5, CCL14, PIK3CB, OR52I2, BSG, DMBT1, LCK, RAD50, TNFRSF10C, RPL15, RUNX1T1, TAOK2, ABCG8, EEF2, ALKBH3, CST7, IL4, PPP2CA, PPIP5K2, FGF14, MAPK8IP3, TNF, LAMTOR5, TNFSF14, MLF1, HEG1, XCL2, PSMB3, AKR1C3, IL12RB1, EMP1, ZC3H12C, UBE2K, POLQ, FANCC, RRM2, SPRY1, MAX, TIGIT, KCNRG, RBCK1, IL2RB, MMP12, CACNB2, SS18, SOCS3, BCORL1, IKZF2, DNASE1L3, ZNF415, EBI3, STK11, HNRNPA1, GNAQ, IFNGR1, ADAM12, HDAC7, KMT2B, MICA, FGF20, RPL3, ZNF850, SDHB, NDUFS2, AGL, RPS11, WAC, AACS, CRCP, F7, TNFRSF9, CXCL14, KIF2C, DUSP6, SQSTM1, ZBTB32, UQCC2, GLIPR1L2, NPR2, SCD, NCK1, C5orf47, PDIA3, FGFR4, IL1R2, PRKAB2, HLA-DRB5, TIMP1, PRLR, TPTE2, CDC42, PRPF40A, HRAS, PSMC6, HFE, IFNGR2, CXCR2, LGALS3, PTPN6, STOX1, CNOT3, ARHGEF18, MLXIPL, ARG2, RECQL5, CXCR6, NFYA, PFDN5, ARG1, WNT5A, PSMD10, ADGRF5, TSLIG3B, ERH, CXCL12, CSF1, GTF2H4, MBTPS2, POU2F1, MAPK9, KDM6A, CXCL5, CD163, ADAR, JAK2, TAF5, SOS1, OTC, PRKAR1A, PPP1CC, CD1A, IL9, SP1, CD19, LDHA, SOCS2, PSMC2, ABCA1, PCDH17, IFNK, XDH, IL17C, MAPK11, VSIR, RASA1, STOM, IKBKG, NR1D1, DIDO1, SEPHS2, UPP1, APLF, RPS3, GH1, PLA2G2D, RECQL4, GNA11, PRPF19, BLM, HIVEP1, FABP4, GALNT17, PIK3R5, ARID1A, NCOA1, CD14, PPP1R15A, PRDX1, SUGP2, BRIP1, IFNA5, NECTIN2, RAPGEF2, MAP3K12, GEN1, CACNG2, PSME2, CR2, CEL, TWIST2, CDC7, SMARCC2, FAU, IFNA7, CTNNA1, SNRNP48, CYP4F11, IL20, DDX6, PPP3R1, SPPL2C, CDK1, GNAI2, CISH, COQ10A, CD38, PSMD3, STC1, NUP93, ICOSLG, ZFYVE28, SESTD1, KCNA5, RRAGA, FXN, PHGDH, HSP90B1, RAD18, STAM, NELFB, PSMC3, GNLY, GLIPR1, STAT5A, OGN, PARP2, PODN, CACNG3, APMAP, RPTOR, MAP3K6, ITGA9, RNF168, ERCC1, PVRIG, MAP2K2, MUC1, NAT14, ATXN2L, HDAC1, ACKR3, FMO1, SEM1, ATF1, GCKR, SLC4A10, PLCG1, KAT2A, CCND1, IL22RA1, RPL9, FGF6, ALG10B, LOXL2, FGF13, DPM2, CXXC1, MAP2K7, MAT2B, TNFRSF12A, CETN2, GCK, TAPBP, AATF, MAEA, UBE2C, MAPK12, CXCL1, CAV1, CCNDBP1, RPS6KA3, IL10RB, HLA-A, CEBPA, PRKDC, NGF, ACSL3, MUC6, TMC3, IL22RA2, FAM47C, RPS6KA1, DOK7, SP140L, CCL17, TNIK, VEGFA, CUL1, PF4V1, TGFBR2, STAT1, IL19, FGF11, PPP3CA, SMC3, CACNG6, AKR1B1, CD5, ERCC5, DNTTIP2, LAMB1, MSN, TNFRSF4, CD209, TNFRSF14, CACNG1, CD40, MAP4K1, NKX6-3, HSD17B13, GUCY2F, KAT6B, NOLC1, ZNF689, HNRNPD, PDK2, SMARCC1, CRKL, ACACA, CHD8, CDKN1B, DGUOK, PLCD1, KRTAP5-1, MMP11, HLA-F, TREM2, RPL30, MSH3, FGF21, SRF, NCOA6, MCM10, SMG5, SHMT1, FGF18, HDAC2, JCHAIN, STAT3, CD244, PGM3, MAP4K4, SYNPO, CACNA1F, GPSM3, RIPK1, COL23A1, SERPINB9, TNFAIP6, IFNA17, VEGFC, MAP3K14, DDB1, NTF3, SRSF11, SFN, RPL4, VAV3, BCAT1, LEP, MAP3K2, TRIM23, CFAP73, UBL5, RPS2, CCL15, GLA, MAD2L1, IGLL5, NUP214, MAPT, ALDH3B2, COCH, RPL13, SIN3A, IL13RA2, CCR2, SLC5A3, ALLC, MAPK1, RPL10A, KCNMA1, LYPD1, PSMB5, RASGRF2, ITPR3, CCR7, ALDH2, CD59, ADCY5, CD200R1, PBRM1, MAOA, DAPP1, CFL1, AKT1S1, CACNA1E, SEMA6B, MSX1, EEF1A1, NHEJ1, SLX1B, XAF1, CCT5, UBE2V2, DOT1L, MED12, PAFAH1B2, COL11A1, ATP6V0C, EXO1, IFNA10, MGAM, REV1, IFNL2, KLRC3, EIF4H, CCL25, CDC73, EVPL, GRSF1, CLPSL2, PLAAT3, PTPRQ, WNT5B, XRCC2, EP300, STMN1, ARRB2, MAP2K1, CCL19, EIF2B5, DCLRE1C, NUPR1, GHR, PRKCG, MRPL14, COL5A1, FAM86B1, ERCC6, ERCC2, CAB39, IL26, RPN1, TBXAS1, IL22, PALB2, TAFAZZIN, PLPP1, C1QBP, NUP107, PITX2, EXT1, NOS2, PRKAA1, PTPN2, POLB, COL4A1, RPP25L, ATP5F1C, M1AP, DPYD, TCAF1, NUP62, HGSNAT, LAMTOR3, CACNA1I, LALBA, MBD4, YWHAB, CREB1, EIF3I, SLC2A5, PSMD1, RRS1, ADGRG5, HEY1, STK4, PLD2, CACNA1G, AXIN1, OTUB1, RFX5, ADORA2A, XRCC5, IL5, TSC2, GADD45A, OIP5, CALCA, TAPBPL, CDK3, IL12B, COPG1, TNFRSF11B, KRAS, PFDN2, SLC10A2, STUB1, BMP8A, PDGFRB, IL5RA, PRF1, CTSD, IFNL3, IL20RA, PSMB8, KLRC4, PDGFRA, CHN1, POLR1C, GPX3, RASGRP1, CRIPTO3, PIP5K1A, MSH4, PSORS1C1, NIP7, CASP3, EIF4E, C12orf56, FGF1, CRLF1, FBXW5, ZFP36, FAS, ALK, SHISA4, LRFN3, CKLF, ZNF566, UBE2B, SLC5A5, CDK2, HLA-G, APC, IL9R, SRPK1, ALKBH2, CTF1, OPRPN, CAB39L, SLCO1B1, IL1A, SPDEF, MAP3K11, IL17F, ECSIT, KCNN4, GOT1, RASGRF1, MUC12, XAB2, CERT1, PDK3, IFNA4, NMUR2, EIF4G1, IFNL1, GTPBP3, UGT2B10, HDAC6, RAD17, IL16, GUCA1A, MAP2K6, TRIB3, ST18, ACTL6A, ASL, TGFA, ATM, CFAP92, CST3, TNFRSF8, SLC4A7, CACYBP, ARID2, CYP2A7, MAP3K7, C4A, CERK, RPS10, HAVCR2, POLR1E, BRD3, PTF1A, NAT2, TSC1, CACNG4, RGP1, GNG12, PRKAA2, SELENOT, HDAC10, E2F1, MTTP, BANK1, XCR1, RPL24, PSMC5, MMS19, RAPGEF4, PSMD6, ATF2, MAP3K8, ZNF430, MTHFD1, IRAK4, PDE1B, CA9, B4GALT1, DGKE, CCR8, CXCL6, RER1, ZBTB7A, ICAM1, NUB1, ACTG1, PDGFA, IARS1, CCL24, RAD51B, GNA15, AKT2, HDAC5, IL10RA, AMY1A, MUC5B, SMG8, PPP1CA, IL1RN, GRK2, TGFBR1, DUSP2, G6PD, TSC22D3, RPL23, IL12A, RAD23B, CCN1, UBE2N, KIR3DL2, SFTPA2, PROC, MNAT1, SLC1A5, NCSTN, PFN1, ZBED8, ACSL5, CACNG7, HLA-DMB, SRP19, RAD51C, OTULIN, CWC22, FH, IL1B, HLA-DRB1, ABCB1, DUSP1, ADAM19, ST3GAL6, FZD1, SPOCK2, GNAS, ACSL6, TAF1L, IL27, NFYB, PLD3, MAPK7, IL24, CDK4, POU2F2, NMRAL1, CRK, GTF2H2, ADNP, FGR, PIK3R1, POLR3A, APEX1, MKNK2, MMP1, JUN, STAT4, ILRUN, EIF3L, TIAM1, EIF1AX, PCDHB7, TDP1, PVR, GATA3, DNMT3B, EQTN, TNFRSF13B, TRPM1, PRKAR1B, GNMT, FZD8, SERPINF1, PIK3CA, FECH, SEC31A, AXL, CCL22, PNKP, ERCC8, DGKA, DDX4, CCL8, UGT2A3, LSM2, GNG2, PSMD12, KCNK5, GPN1, RNF8, CKMT1B, TEX35, MUS81, FCRL5, NUMB, PTGS1, GBP1, DRICH1, MAPK3, ZWINT, TGFBR3, IL33, CBL, PAICS, NTRK1, TRPC4AP, NR5A1, AP2S1, FANCB, RPS6KB1, VSNL1, ACP1, GALNT5, WFS1, CTSA, MAOB, MR1, HNMT, XCL1, TNFSF13B, MED16, GMPS, NIPBL, WWTR1, CRTC3, ITPKB, FAP, IL6R, PI4KA, FGF2, GREM1, MPG, SUPT4H1, HELQ, CLEC4M, TGFB3, PLA2G6, CCL4L2, JAK3, TMPRSS3, MED22, IL21R, ADCY1, CETN1, IFTAP, RASGRP4, CACNG8, VN1R1, RPL18A, XPC, DUSP3, RBM18, CCL13, ITPR2, TAP2, SPN, ATF4, CCND3, H2AC6, ZNF728, NIFK, COL3A1, EPYC, SLX4, PTK7, CACNA1A, KITLG, STXBP1, SETMAR, SULT1A3, PFKFB1, TSLP, VOPP1, C1QC, CDKN2B, SEPHS1, GPBP1L1, MT1G, APOA2, CMTM7, FKBP1B, LDLRAD3, PIK3CD, IL31, TP53TG5, MLEC, CHUK, NDST3, CR1L, FGFR1, TMEM130, ENO3, EXOSC9, SPRY3, PRAME, IFNAR1, ARIH1, ILF2, CD1D, FHIT, SLX1A, MGMT, VTCN1, MAPK14, ROR2, HDAC3, HAPSTR1, CAT, FZD4, ANG, CLDN22, AHNAK, TMEM230, MAP3K4, RPL8, GNA12, IL2, TOR1AIP1, IL20RB, RIF1, ADM5, FANCM, GALT, C1QB, P4HB, MT2A, BRCA2, HLA-DQB2, INCENP, LYN, SREBF1, RNF4, CNOT4, ZNFX1, RAD23A, FAM53B, ZSCAN18, UROS, PLA2G12A, PDCD1, TNFSF18, RETN, XRN1, CD36, PAK1, MKNK1, KRT37, CALR, CX3CR1, PDIA2, RRP36, GTF2H5, COL6A3, LMBR1L, RAP1A, RRAS, CCL28, INHA, POLD4, PPP2R1B, TAP1, PIK3AP1, ARPC3, SLC1A7, CXCR4, GTF2H1, KIR2DL3, SMARCB1, TREX2, NT5E, IL17A, ELOA, SDC2, FBXL7, LY9, PF4, ONECUT1, GUCY2C, COL11A2, CX3CL1, NFKB1, MAPKAPK5, PRTN3, ANKRD29, NTRK2, ZNF716, HLA-DOA, LSM1, BRCA1, PIM1, RELA, NR4A3, PLA2G2F, UBXN1, ACADS, IFNA16, SETDB1, IRAK3, RNF31, WNT1, PPM1L, APEX2, MST1R, BRD2, KAT5, FSHB, GH2, ZC3HAV1, HSPA1L, SDC4, ELP4, TYMS, CCL26, CD3D, CD47, RTF1, PRKACB, RBPJ, CD151, CDX2, POU1F1, B3GAT3, INHBE, DGKQ, HPRT1, TCF7, ISYNA1, ANGPT2, POLR2F, AOAH, EZH1, TARS1, COG8

Column: 41467_2024_48436_MOESM4_ESM.xlsx-Supplementary_Data_3-Supplementary_Data_3_Immune-related_3_UTR_cis-eQTLs_pval_nominal_10_-5
Genes (297): CDC7, FOLR2, PNLIPRP2, MET, ANKRD29, FOS, ACP1, GPC3, TAPBPL, MS4A1, NEIL1, SLC5A3, KLRC2, DUSP6, UXS1, FGFR2, DPYD, EPS15L1, CAV2, TYRP1, APOC2, IL20RA, PSMD8, RAPGEF4, CTSB, DMBT1, STAT1, CP, SLC2A1, BTLA, ZWINT, TPST2, IKZF2, ZNF519, RAET1E, CASP8, PLA2G4E, COL10A1, IRAG2, IL17RA, TM4SF1, IFNAR2, ANG, PTGS2, KRAS, NOS2, CXCL8, CXCL5, DGKH, SOX4, COL4A1, RPS15, PAICS, PRKAA2, KANSL2, GREM1, CIITA, NR4A1, CDC25B, EIF2AK2, DNMT1, TNFSF11, PSMD11, UBQLN1, SFTPA2, RPL38, COL17A1, IL33, TIGIT, CTSA, CHST1, CCND2, CCR4, EIF2B5, RPL10, NQO1, CCT5, BRCA2, C6orf136, NTRK2, GPN1, SHH, CACNA1C, RFXANK, M1AP, EIF4G1, CD40, ADCY9, CXCL9, AXIN1, ERCC4, SP140L, CCL28, CD44, APEX1, CD74, LUM, NME1, RHOF, SLC1A7, ILF2, HLTF, GNB4, HLA-E, IL20RB, GTF2H1, FOXM1, ADGRL2, TRAF6, PRKACA, POU2F1, ISYNA1, SHMT1, DPP4, RPS3, UGT2A3, TMEM230, COL5A1, MRE11, SMARCA5, CST3, NT5C3A, ALG10B, ZFP36L1, PFN1, BCAT1, CCL4L2, JAG1, PLA2G4B, RAP1B, CTSE, GRK2, IRAK3, MYH9, KIR3DL1, MT2A, ALDH3B2, ZNF716, HDAC9, SPP1, MT1G, KLRD1, XPC, PNPLA3, RNASEL, UGT1A9, EIF3L, NAGS, F10, CENPQ, HLA-C, FURIN, TNFRSF9, HLA-DRA, HLA-DQB1, TNFRSF25, ST3GAL6, CD276, POLR2H, POSTN, PRKX, MAP3K20, ENTPD1, CANX, RNF39, RAD18, SPN, IL32, PSMD2, CD209, TGFBR2, CEL, MAT2A, HLA-F, SCD, ZNF850, RPS19, TAPBP, ACTR2, SLC5A6, THEM4, HNRNPD, CTSS, LGMN, RPAP2, BGN, PIAS2, RPL3, DKK1, EME1, SLC5A9, ASPA, PODN, ACACA, HIF1A, SETD9, CD1D, CNOT7, RUNX1T1, RAET1L, FGFR3, LIMD1, APLNR, ENO1, CASP7, GNG2, SAMD15, HFE, VHL, ICOSLG, ALKBH3, CXCL2, CA2, FGF14, CCL22, CXCL14, MECOM, PDK4, PIM1, GNA14, EGFR, TMEM130, TNFRSF1B, NCOR2, MAOB, DUSP9, SRP9, RSL1D1, PEX13, IL11, PAIP1, CTF1, YWHAZ, PLAU, ELP2, BRD2, H2AC6, DIS3, MUC4, ERAP1, PDGFA, TNFSF10, DUSP7, DDX6, BLCAP, HLA-DRB5, HLA-DPA1, ADAR, TNFAIP6, RASGRP3, ERAP2, MTHFR, MICA, HLA-DQA2, VAV3, FGF11, CXCL6, PDE3B, AKAP5, MAPT, SMAD2, SULF1, SOCS3, PVRIG, MMP11, SV2B, MTTP, CCND1, EEF1B2, IFNLR1, CBLB, HNMT, PIKFYVE, MEX3B, KLRC1, MAPK11, PDGFRA, RORA, PSORS1C1, MAPK13, MIA, JCHAIN, XAF1, LAIR1, EIF5A, CDH11, ADAMTS17, CPS1, HLA-DRB1, TRPM3, TAP2, IL16, GUK1, HLA-DQA1, ADCY1, ARHGDIA, NT5E

Column: 41467_2024_48436_MOESM4_ESM.xlsx-Supplementary_Data_3-Unnamed_1
Genes (296): CTSA, TPST2, RPS3, BLCAP, NR4A1, ZWINT, NME1, PRKAA2, RPS19, FOXM1, IRAK3, DPYD, MICA, ERAP2, DUSP9, CASP8, ERAP1, SLC5A3, LUM, VAV3, RNF39, MAPT, ENO1, TRPM3, DGKH, TAPBP, GPC3, M1AP, JCHAIN, TNFSF10, TGFBR2, EEF1B2, MAOB, MIA, ELP2, MAP3K20, HLA-DRA, IFNAR2, SPN, MTHFR, NQO1, ANG, ADCY9, PFN1, PAIP1, MT1G, RPAP2, BCAT1, RSL1D1, LAIR1, CCR4, CDC25B, MYH9, CA2, SETD9, RAPGEF4, HLTF, FGFR3, XPC, ARHGDIA, AKAP5, TYRP1, CPS1, IL16, FOS, PSMD8, PDGFA, PIAS2, HFE, FGFR2, PSORS1C1, ASPA, CASP7, TAPBPL, HLA-DQB1, RAET1L, EGFR, HLA-DRB1, CACNA1C, CEL, HLA-DRB5, GNB4, HLA-C, ACP1, SLC5A9, TRAF6, TAP2, MTTP, ACACA, CENPQ, COL5A1, PRKX, ALKBH3, MECOM, LIMD1, MAPK11, TNFRSF25, BGN, TM4SF1, SCD, PTGS2, CHST1, CD44, PAICS, CST3, STAT1, HLA-DQA2, ZNF716, SRP9, RPS15, CD209, DPP4, RUNX1T1, APOC2, BRCA2, RAD18, PNLIPRP2, CP, CD40, MMP11, IL33, ERCC4, PLA2G4E, CTSE, CTSB, GPN1, F10, ST3GAL6, CDH11, H2AC6, NOS2, UBQLN1, DDX6, MT2A, PEX13, BTLA, PLA2G4B, HLA-E, ADAMTS17, MS4A1, UXS1, RPL3, EPS15L1, SOX4, RPL10, CD276, C6orf136, ZNF519, IKZF2, ZFP36L1, MET, ANKRD29, DUSP6, UGT1A9, KANSL2, SP140L, POU2F1, HLA-DPA1, SOCS3, RASGRP3, CXCL6, SLC2A1, PDGFRA, SMARCA5, CXCL8, SHMT1, HLA-DQA1, CCND2, TNFAIP6, SV2B, BRD2, ENTPD1, GNG2, GUK1, PIM1, CXCL5, NT5E, YWHAZ, XAF1, CXCL9, KRAS, CCL22, FGF11, CCL28, SFTPA2, CTSS, SHH, RAP1B, NTRK2, DUSP7, TNFRSF1B, KIR3DL1, SLC5A6, PLAU, HIF1A, GREM1, FURIN, ILF2, CD74, KLRC1, NT5C3A, PSMD2, IL32, IRAG2, CCL4L2, SMAD2, RORA, VHL, HNMT, DNMT1, RHOF, PODN, ZNF850, CCT5, CDC7, MEX3B, MUC4, ALG10B, IL20RA, CBLB, TNFRSF9, CCND1, HLA-F, IL20RB, RFXANK, LGMN, ACTR2, RPL38, ADCY1, KLRC2, DIS3, ALDH3B2, TMEM130, ICOSLG, COL10A1, CANX, PDK4, THEM4, CIITA, SULF1, APEX1, ISYNA1, MAT2A, FGF14, PDE3B, POSTN, CTF1, PIKFYVE, SAMD15, EIF2AK2, CNOT7, NCOR2, ADAR, TNFSF11, PVRIG, PRKACA, GNA14, CAV2, EIF5A, KLRD1, EIF2B5, AXIN1, RAET1E, CXCL2, HDAC9, MRE11, SPP1, EIF3L, TMEM230, COL17A1, JAG1, RNASEL, CXCL14, GTF2H1, PSMD11, COL4A1, SLC1A7, APLNR, NAGS, ADGRL2, NEIL1, FOLR2, MAPK13, POLR2H, TIGIT, PNPLA3, IFNLR1, EME1, UGT2A3, HNRNPD, GRK2, DMBT1, EIF4G1, IL11, IL17RA, CD1D

Column: 41467_2024_48436_MOESM4_ESM.xlsx-Supplementary_Data_4-Unnamed_1
Genes (298): CCR4, KLRD1, CDC25B, TIGIT, BLCAP, APLNR, RAPGEF4, HLA-DQB1, ICOSLG, CD74, SHH, ADCY9, EPS15L1, SULF1, PNPLA3, AXIN1, COL10A1, RAP1B, PVRIG, PLA2G4B, MET, APOC2, ST3GAL6, RPS15, TNFSF10, DMBT1, UBQLN1, POSTN, HDAC9, PAICS, CENPQ, SFTPA2, CXCL5, IRAG2, MIER3, UXS1, GNA14, RNASEL, LAIR1, LIMD1, HIF1A, RPL10, ACP1, KLRC1, SPN, CXCL8, ERAP2, PDK4, COL5A1, POU2F1, CTSA, NOS2, FGF11, APEX1, IFNAR2, GUK1, POLR2H, MAPK13, TAP2, SHMT1, SOX4, PLAU, HFE, GNB4, ENO1, RPAP2, CTSB, DPYD, IRAK3, TM4SF1, MAP3K20, SP140L, PRKACA, SLC5A6, RAET1E, MYH9, ERCC4, DGKH, TMEM120B, TNFRSF1B, FURIN, PDGFA, H2AC6, NR4A1, MEX3B, XPC, PDE3B, ADAR, EEF1B2, CXCL9, DUSP9, GPN1, BGN, MT1G, IL20RA, TNFRSF9, NT5C3A, ZNF519, F10, SLC2A1, COL17A1, M1AP, EIF2AK2, MTTP, ELP2, CCL28, JMJD7-PLA2G4B, IL16, ANG, MAOB, EGFR, CDH11, RPL38, TRPM3, EIF3L, CD44, CD276, CD209, TNFAIP6, CAST, ZNF850, IKZF2, CANX, ACTR2, TNFSF11, KRAS, VAMP1, RAET1L, PRKAA2, HPS3, UGT2A3, JAG1, HLA-DQA1, CA2, IL33, ARHGDIA, TRAF6, CACNA1C, ITGBL1, BRCA2, CCT5, BRD2, VHL, CASP8, DPP4, CIITA, SCD, ZFP36L1, TAPBP, ISYNA1, SMARCA5, TNFRSF25, RUNX1T1, SPP1, VAV3, PIKFYVE, MAPK11, MS4A1, PSMD11, PSMD2, CTF1, FGFR2, MICA, GRK2, FOLR2, SLC1A7, PFN1, STAT1, RAD18, C6orf136, IFNLR1, YWHAZ, PIM1, HLA-DPA1, IL17RA, PPP1R11, CPS1, DNMT1, LRRC75A, ADGRL2, GPC3, CASP7, ALDH3B2, ALKBH3, CD40, THEM4, EIF5A, CDC7, DUSP7, RPS3, SMAD2, CAV2, ERAP1, HLA-DQA2, CST3, SAMD15, CBLB, SLC5A3, GTF2H1, KANSL2, PTGS2, LUM, UGT1A7, CD1D, HNRNPD, EME1, ASPA, MUC4, CCL4L2, MIA, CTSE, RPL3, DKK1, SNAPIN, ADCY1, MT2A, PSMD8, SLC5A9, MRE11, ZWINT, HLA-C, CXCL2, ACACA, RFXANK, BCAT1, TGFBR2, HLTF, MTHFR, RASGRP3, NEIL1, CDSN, ZNF716, IL20RB, TMEM230, TPST2, PLA2G4E, NTRK2, HLA-DRA, CXCL14, HLA-DRB5, CNOT7, CCND1, HLA-E, FGFR3, CCND2, NCOR2, NME1, JCHAIN, RPS19, CXCL6, DDX6, TYRP1, CCL22, ANKRD29, IL11, MECOM, AKAP5, FOXM1, NQO1, SOCS3, NT5E, HLA-B, PNLIPRP2, BTLA, PODN, MAT2A, MMP11, HNMT, MAPT, ENTPD1, CHST1, GNG2, SV2B, STAG3, ADAMTS17, SRP9, NAGS, EIF4G1, DIS3, FOS, ALG10B, TMEM130, IL32, XAF1, SETD9, PEX13, PDGFRA, LGMN, HLA-F, PRKX, COL4A1, CTSS, PAIP1, RSL1D1, DUSP6, PIAS2, KLRC2, RORA
